Paper: PMC13574165
Gene lists read by software from the paper's tables and supplementary files (Rummagene). Names were converted to human gene symbols, whatever the organism studied; row order is not kept.

Column: jci-136-203412-s057.xlsx-Figure_2B-Unnamed_0
Genes (6): COL1A1 FN1 COL3A1 ACTA2 COL1A2 ITGBL1
